Source: Rummagene, which extracts columns of genes from supplementary tables. Genes are given as human symbols even where the study used another organism, and not in the table's order.

Genes (13): SRD5A3, PDK4, AKR1C4, DHCR7, SLC27A6, HOGA1, PLA2G3, LSS, TM7SF2, NFKBIZ, DRAM1, DAPK1, HMOX1
Column: 40360_2018_Article_230.nxml--Gene_Symbol
Caption: kit (Takara Biotechnology, China). The primers of these detected genes were shown in Table **5**  Primer sequences for quantitative Real-time reverse transcription-PCR (qRT-PCR) assayPLA2G3SLC27A6HOGA1DAPK1NFKBIZDHCR7LSSDRAM1SRD5A3AKR1C4PDK4

Genes (11): NFKBIZ, SLC27A6, DHCR7, SRD5A3, AKR1C4, PDK4, HOGA1, DAPK1, LSS, DRAM1, PLA2G3
Column: 40360_2018_Article_230.nxml--Gene

Paper: PMC6042442
